Paper: PMC9394786
Gene lists read by software from the paper's tables and supplementary files (Rummagene). Names were converted to human gene symbols, whatever the organism studied; row order is not kept.

Column: dddt-16-2731.nxml--Target
Caption: genes which affected by AIDS and regulated by RS, AY, LZ, GQZ and HJT (**Table 3**)  Information on the 140 Intersection Targets of AIDS and JAKCPCYP1B1CYP1A2CXCL8CXCL10CTSDCRPCOMTCDKN2ACDKN1ACDK4CD40LGCD4CCND1CCL2CATCASP9CASP8CASP3CASP1BCL2L1BCL2BAXBAK1APPTOP2ATIMP1SPP1SLC6A4SLC6A3RXRGRB1PTENPRKDCPRKCAAHR
Genes (35): PPARG SELE CDK1 VEGFA PTGS2 PIK3CG STAT3 DRD2 BIRC5 PRKACA TGFB1 ALOX5 PGR RELA SP1 HIF1A RAF1 EDN1 CDH1 VCAM1 PTGS1 EDNRB TLR4 VIM PIK3CA TP53 CXCL11 PDGFB TNF SOD1 SLPI BRAF STAT1 CCNA2 BAD

Column: dddt-16-2731.nxml--Target_1
Genes (35): FLT1 NR3C1 NR1I2 MPO MAPK3 HTR2A AHSA1 ELANE IL1A IL6 NOS2 GAA MDM2 MAPK1 MAPK14 IL1B MAP2 MYC IL6ST JUN FASN MAP2K1 NOS3 FGFR1 MMP9 MMP2 KDR IRF3 HRAS NFKBIA F3 IL2 OPRM1 MAPK8 IL10

Column: dddt-16-2731.nxml--Target_2
Genes (35): NR3C2 FYN MMP1 IFNG HSPB1 EGF AR FGF1 PCNA CYP3A7 MMP7 SERPINE1 FOS IKBKB GSTP1 LDLR PLAT FGF2 ICAM1 DHFR ESR1 FASLG DPP4 HSPA5 PDGFRB HSP90AA1 FAS PLAU EGFR HCK ACHE ERBB2 CYP3A4 AKT1 INSR

Column: dddt-16-2731.nxml--Target_3
Genes (35): CD40LG CASP8 CDK4 CYP1B1 CXCL8 CYP1A2 PRKDC TOP2A COMT CXCL10 AHR PTEN BAX TIMP1 PRKCA CASP9 SLC6A3 CRP CCND1 BAK1 CASP1 BCL2 CD4 CAT BCL2L1 RXRG CCL2 CASP3 SPP1 CTSD RB1 SLC6A4 CDKN2A APP CDKN1A
